Paper: PMC6374701 (part 1 of 2)
Gene lists read by software from the paper's tables and supplementary files (Rummagene). Names were converted to human gene symbols, whatever the organism studied; row order is not kept.

Column: mmc4.xlsx-S2_Total_Comparison_DE-SYMBOL
Caption: Supplementary material 4
Genes (1740): TGS1 BMP5 COBL TNFRSF17 WDR3 LMBRD1 DOCK2 LMOD1 KIF13B ABCG1 ABHD3 AKR1C2 TNFRSF10B MYO15B SNRPF EFEMP1 FMO5 RNASEH2A HADHA ATP1B3 NAT10 S100A8 PDCD11 PRMT3 PTPRH WDR74 PKP4 PTPN12 MARCHF8 LYN HSD11B2 HOPX EMP1 CCT5 CYP2J2 MGLL POLD4 BIRC5 CYP3A5 ANPEP PHLDA1 BMP2 NCAPG CTSK RASSF2 PLAU NNMT CCT2 CDC20 APOL1 GBP1 DES CCT3 SSBP1 ALG3 PNO1 SLC35D1 MCM2 ARID5B MYL6B ACTG2 CENPA KLK6 CCNB1IP1 OLFML2A KLK11 TPX2 MRE11 UBA6 TIPIN GPNMB HILPDA DDX21 SULT1A2 PPL GPX2 GLTP CDK4 TSPAN3 C19orf53 PDCD4 CCL5 SLC12A8 ANOS1 FANCI POLE2 THBS2 LRRC15 TMEM132A TP53I3 DOCK10 PAQR4 SETBP1 CETN2 CHGA EPHX1 CXCL1 GAR1 MRPL4 PERP GGCT BIN2 LXN LIG1 CALCOCO2 PCSK7 PYY MAGOH GDPD2 NMU GZMA ARL14 PSRC1 POLR1D ADA2 ATP5PF PIEZO1 PCK2 LRRC19 NMB CCL8 PLEKHG6 PBK SOCS2 ACP1 ALCAM KIF2C EIF4EBP1 AUH LGALS4 MCM5 CA2 LMO3 DONSON NR3C2 LYRM4 SPINK2 NOP56 PINK1 SCIN MAOA ICAM1 RETSAT ECT2 GRAMD4 MMP9 SMPDL3A FAM162A FAS TPD52L2 SLC22A5 PGD ZG16 DGLUCY IGF1 PLSCR4 BYSL P3H2 SHMT2 RBM47 MT1F NPTX1 ELAVL1 PRSS8 SRPK1 GSPT1 PRSS23 ZNF593 BZW2 SUSD6 PDE8A IL6 GPA33 PSMB3 VCAN PLPP1 CBFB POLR2D IFRD2 CLU IRS1 S100A9 PFKFB3 MVP PPP1R14D CKB TNC AQP8 NOP16 SPARCL1 SLC7A6 CERK DERA ZNF91 KCNN4 F2R USPL1 GAREM1 HIBCH KANK2 PADI2 ANP32E NANS SLC20A1 TGIF2 MXRA5 DDX27 HMGCL IMPA2 NXPE4 CHORDC1 DDX11 SYNCRIP CCDC69 PLPP3 PSMD14 RPS6KA1 TTC17 LITAF TYMS TSR1 TMEM165 CASP7 TPD52L1 PACSIN2 RNF138 IL10RB RAD54L TMEM63A MYLK AHNAK AKR7A3 UAP1 CCL24 ACKR1 DNAJC2 CORO1C GNG12 ETV4 S100P HSD17B11 RAN LIMS1 PCBD1 MS4A4A FXYD3 MEP1A GNE PLOD1 SLC9D1 RAB15 EPB41L4B C4BPB ADAMTS1 E2F5 CYP4F12 EPAS1 KARS1 COLEC12 TRIP13 HPGD FOSB KLRB1 CD55 SPIB PJA2 COL4A2 ORC6 FSCN1 ITPKA SEZ6L2 SEMA3G IFITM1 TM9SF4 LYSET DEFB1 CCL18 GNG7 PKM SERPINA1 NUP85 JCHAIN PSMA3 PHKA1 WNT5B FABP1 RPP40 LMO2 RHBDF2 UGP2 SF3B3 CENPM CXCR2 ARHGEF6 SLC5A6 MT4 CDK7 SQOR GRAMD1C PRMT1 CIRBP UTP25 H2BC5 GREM1 PRKAR2B PDIA3 KLF6 EDAR GUCA2A SGK2 GTF2E2 GNA15 EDN3 NUP62 LAMP3 MFAP4 CORO2A CDH17 TESK2 MARCHF3 CTSS NFE2L3 MICAL3 PXMP2 PGM1 LTBP2 PDE2A TEX11 POLD2 ELOVL5 PPIB CFH TUBB TAP1 HADH CA7 GIMAP4 RGL1 PTP4A1 NHEJ1 FUT1 MX2 FAM216A CXCL12 VPREB3 NPM1 TSC22D3 TMEM9B MZB1 WSCD1 CLCN2 CCT8 WASHC2C ITGA8 PMM1 MAOB HMMR PTGDS LRRC1 SCML1 EXOSC9 POU2AF1 HECTD3 GPT PCMTD2 FGGY CCL21 EAF2 PRC1 MAST2 PTDSS1 CEP72 TJP3 SCGB2A1 BCAP31 PSMD12 CPA3 CD36 TMEM158 RPS6KA5 ODC1 MCM6 NACC2 LRRN2 DLGAP5 SNRK SOBP MPC1 IL1R2 CALML4 RETREG1 EXOSC2 GDPD5 UTP18 TRIM36 OASL CAPN2 SLC20A2 PRKDC BUB1B TPM1 ARHGEF18 EDNRB AUNIP RALGAPA1 NUFIP1 RUVBL2 CDKN1A TSLIG3A CDK5 PRIM1 NAA10 AQP9 AKR1B10 TNFAIP6 FXYD6 PIMREG IMPDH1 KLF4 NHERF4 AHCY CHP2 PTGER4 FAM107A ACOX1 CD52 DPEP1 ETNK1 FBLN1 DUSP4 CXCL2 LIPG DUSP10 ASNS BLOC1S1 PSAT1 SIDT2 DYRK2 UGT2A3 CA12 NUP205 KLF9 ATP8A1 NMT2 PRMT5 TLCD3A PLAT GSTM5 NOP14 SNRPD2 ADH1B TSPAN1 TRIM29 MS4A12 CCL19 SLC9A2 LRRC31 MGST3 MTFR1 HDAC2 DENND2A CHP1 DPYD CD79A GABRE NAMPT POLR1C AP3M2 CD3D GTPBP3 VSNL1 NELFCD SULT1A1 PTPRF ARMCX1 MAD2L1 DDX39A TGDS FMO4 PHYH GJB3 HOXA5 ELL3 ARID3A BCL2A1 NCAPD3 SEPTIN6 EIF6 PARP1 NIT2 CDH3 HAUS7 SYNE1 SUGCT UBD PTK7 IRAK1 RRM2 SORL1 SLC16A1 CAD MEIS1 EXOSC8 FBXO5 TOMM34 CEACAM7 GOLT1B THY1 KCNMA1 UGGT1 HEPH FAM13B MRPS2 SLC5A1 GOLM1 TMEM147 GTF3A CELSR3 PTPRG PID1 PAXIP1 PCID2 BCL10 DMBT1 CIDEC NR3C1 GPX3 APPL2 PTGS1 JAG2 XAF1 OPTN MIF ZWILCH P4HA1 UGT2B17 HSPB8 OLFM1 MARCKSL1 SMYD3 TEAD4 NME1 CDHR5 SEMA4G CCNB2 APOBEC3B CCNJL KIAA0232 BUB3 REXO2 PCLAF SYNPO GTF2IRD1 NPM3 GSN DHRS1 PCNA OPN3 YAP1 RGS16 PPARGC1A SELENBP1 ABCB1 BCAR3 ZNF44 ZNF239 FEZ2 SMARCC1 PRPF6 MPPE1 CRYZ AOC1 SEMA5A PSME3 GNPTAB PSMG1 CNGA1 ACADM LIF ATP6V0D1 PGAP4 ATP2B1 MID1IP1 HSPA2 NSDHL DTYMK SGCE NAA15 RDH11 TGFBR3 IL11RA UPF3B GNAI1 SLC35D2 CLDN7 NR1I2 TDO2 RAE1 VIPR1 FAM8A1 SNX24 VAMP8 SMC4 MEX3D ACTN1 PRR5L TMEM185B FDPS DIMT1 HPRT1 LOXL1 PROCR NUP210 TMT1A ABCD3 DHRS11 TRIP6 SNRPD1 COL15A1 ILF3 ADAMDEC1 ADTRP PFAS ACACB CRBN TM4SF1 PPP3CB RANGAP1 XK EFNA4 B3GALT4 F13A1 CPM HEATR1 FGL2 RNF43 F2RL1 INSIG1 UBE2L6 CEACAM1 GPI TCOF1 BEX4 TNFSF10 UBE2H NXT1 FUCA1 NAT2 KAT2B CAPN9 CD44 SERPINH1 NMRK1 SLC39A6 NUSAP1 NUP37 PARM1 PUS7 OLFML2B RGS10 BTBD3 CTSV MGAT4A ABHD5 TACSTD2 EIF2S2 SELENOP NOC3L CALU SLC6A8 HOXD1 SSX2IP MYH11 TBC1D16 VPS35L RNF11 LPCAT4 PIGR MAGEH1 OSBPL11 MAP2K6 CDA TBC1D9 MYO1A TSPAN7 SMARCA4 RFC2 PUS1 RIOK3 AP5M1 ASAP1 NOL6 PLPBP GDPD3 TMEM127 ACOT13 ABCA5 DMXL1 RBM28 SPON1 EHHADH AOC3 DNAJA1 PTPRR ARHGAP15 MCM7 GGH PLCE1 PARVB SLC29A1 CAPRIN1 NDC1 TLR3 KIF4A BDKRB2 PTP4A3 HMGCS1 PLS3 AKR1C3 PAFAH2 GRB7 SERPINE2 VEGFA DDX10 TREM1 TMCO1 NAP1L1 TRMT112 SCP2 RPN2 SUCLG2 ARHGAP44 PPRC1 CTPS2 ABAT DDIT4 RECK CHODL NHERF1 PBX1 CDKN3 COL9A3 NQO2 FOXF1 CLCA1 PSPC1 TRPM4 ALDH1A1 AVPI1 KLK1 CITED2 SMPD1 ACACA TBC1D31 CCND1 TCF3 FLVCR2 H1-2 EBNA1BP2 RRP1 CENPE NMD3 TAGLN2 MXI1 CPTP SLC27A5 KDM5D ICAM3 DENND1B FASTKD4 DPM1 SLC7A5 TXNRD3 IGSF3 NEDD4L KIAA0513 TXNIP WIPF2 MOCOS DNAJC15 SLC2A3 SLC3A1 ATP6V1F SNX10 NECTIN3 SPAG5 AKAP7 PRPH MT1M UCHL1 ZSCAN18 LIMA1 SRP72 OBI1 CXCL8 FBLN2 MPHOSPH10 PITPNC1 RBP4 YEATS2 DAAM2 CXCL10 PLCG2 SMG9 CAB39 SAMD9 GRAMD2B ITM2A GFUS CCT6A SERPINB5 POLR3E MCM4 PUM3 GIMAP6 TESC RCN2 NUP93 OLA1 STXBP6 CASD1 TFCP2L1 AKR1C1 FRZB COL1A2 A2M JADE3 CHAF1A KCNMB1 SOX9 KMT5B FRMD4B PLPP2 NBEAL2 DOK4 NONO PARP8 QPCT PLAC8 FUT8 TRAF5 ACO2 LAPTM4B CDCA4 IL6R EPHX2 EZH2 JOSD1 MSH2 ASXL1 ANXA5 ADRA2A CEP70 DHDDS TACC3 CCDC68 GNA11 KTN1 UTP6 NTHL1 GYPC PCDH17 PRPS1 ENC1 RNF186 CALM1 BTG1 NDRG1 DGKZ STC2 ANXA3 TMEM243 FOLR2 NDN NCOA4 LGALS2 RCAN2 WDR43 ABCG2 MRTO4 XDH HDAC9 RACGAP1 TUBG1 CA9 ABCE1 GDF15 STMN1 ACD TFF2 PPM1G GRINA FCGR3B FZD6 MCM3 POLQ EMG1 PIGZ ACTR5 SYBU CAP2 MTDH MTERF3 SDHD TRRAP GSTO1 YARS2 ITIH5 PHLDA2 CTSH SYNJ2BP DCPS ABCC3 MORC4 FLNB CCDC86 SLC44A4 CDCA3 SLC17A9 HK2 C1QB PDP1 FANCG TTC38 PTGS2 DHRS9 SYNGR2 CCT4 XYLT1 LPAR1 SLC28A3 CDHR2 C14orf132 JAM2 SORBS2 SPOCK1 YTHDF1 HSPA5 SPARC ACADS TACR2 FBXO41 VPS4B CFI EAPP BOP1 P2RY14 FAT1 TRIM31 RFWD3 CIDEB TOP2A EPB41L3 IDH3A MEST RPAP3 SPON2 SMPD3 EPHB3 CEP83 TNFRSF12A BDH2 LPGAT1 OIP5 CUL4A CYP27A1 PI3 SLC25A15 NCF4 HDHD3 PLS1 PPP1CB TTF2 RRM1 GTPBP4 NCOA1 OSBPL3 SMCHD1 ASAP3 VRK1 ATR UTP20 DACH1 COL6A3 OGFOD1 AHCYL2 PNMA1 CFB RRS1 NUDT1 ACAA1 DHCR7 CRYZL1 LPXN FCMR FXYD5 NAAA NUCLEOLIN ANK3 PTTG1 ANKRD12 PRKACB SLC11A2 RFC4 LIMS2 AKAP11 SOSTDC1 POP7 NOLC1 TPM2 NAALADL1 PDE9A DPY19L4 FRYL HSP90B1 ZEB2 PPIF TRPM6 CHMP1B DPY19L1 CSE1L SLCO4A1 HOMER1 BIK FAM171A1 SET SOD2 EXOSC4 STAT1 MUC2 PMEPA1 IRAG2 ANKRD40CL ILF2 NAT1 LDHB BTNL8 DEK FHL1 GOLPH3L CNN2 OLFM4 PLAGL2 MRPL42 SECISBP2L MKNK2 GALNT6 SPINK5 JAM3 GLRX3 STAP2 CCNG2 DDX60 NIBAN1 KAT2A VWA5A MUC4 OLFML3 SST EIF5A SEPHS2 ZNF274 PTPRCAP DEF8 CYBRD1 CXCL9 AMMECR1 FNBP1 BEX1 HSD17B10 CHFR RCBTB1 AURKB FAM114A1 AZIN1 HMGCS2 SYNE3 GUCA2B FZD5 SPDL1 CDCA8 TEX10 PLP2 CD19 VILL CHD7 LMNB2 CDC7 IFIT3 EIF3B PYROXD1 SNRPA TMEM131 FGF13 DNMT1 MARCKS TMPRSS2 NABP2 LPP TARBP1 MGAT4B PHLPP2 ECI2 FTSJ1 PPA1 WNT5A LMNB1 CFD MME SSB DFFB C11orf71 MYOM1 SLBP MET SLC12A2 TMEM140 P2RX4 COL5A1 BBLN DSCC1 TRIM27 ACSM3 EVL MS4A6A SLC7A1 MSMO1 ARFGEF2 ACSF2 CGRRF1 MAN1A1 STIP1 GNG4 MT1X MCTS1 HMOX1 PLEKHB1 PTN HSPA1B KRCC1 SH3BP4 HCLS1 PAPSS2 DPAGT1 CTPS1 ITGA2 VDR TRAK2 ANO10 PDGFRB LRRFIP2 NTAN1 CDC45 CCNB1 CENPU TCIM IMP4 SSRP1 RFK RNF103 ACSL1 ENO1 MX1 AARS1 PLN MRPL57 LSM2 CXCL13 PRPF19 RAB9A DTL CSRP1 NARS2 PRKCB CES2 CCNA2 KCTD12 MATN2 TEX30 HOXB6 EPRS1 BMP6 NTAQ1 RHOC ALDH4A1 TCL1A PSMA5 DCTD MSH6 TRPM2 MYO1D CD14 CLMN PDLIM2 ADRM1 SQLE IPO5 TENT5C SGK1 UCKL1 LPCAT1 CDC25B HACD3 NOP2 SUPT16H SI CXCL3 BORA TSPAN5 CDK1 SMC2 MTHFD2 FCGBP PPAT NUP107 ROBO1 BCAS1 STXBP1 TDRD7 HSP90AB1 MCFD2 ADGRG1 COL18A1 PSMB9 SSPN DEFA6 CLEC3B PRDX1 EPHA1 RFC5 TIMP1 KDM1A PIP5K1B CDC50B SLC26A3 ME2 PRSS3 PDIA6 ADIRF MT1G TMEM33 KIF18B CFAP298 PLCD1 MIS18A FERMT1 FPR1 PLOD3 GATM GNL3 TBC1D4 PGCKA1 TGFBI METTL1 AATF PDLIM3 MOB3B RELN CD47 MYC RARRES2 DGKA C1orf115 MYOC HMGB2 PDZK1IP1 CD177 CHRDL1 STT3A COL7A1 BANF1 MYBL2 CTSG METAP2 BACE2 TRIB3 CLTB ASF1B MAK16 WFDC1 MT2A CLDN5 PDGFRA C8orf33 IP6K2 ENTPD5 GCG SNRPB TRANK1 GMDS WNT2 FABP4 SCNN1B CEP55 PDZRN3 ZWINT INPP5A EEF1E1 PPP1R3C KCNK5 PEX26 ACAT1 G3BP1 CKAP5 EPHB2 MFAP2 POLB FEN1 STX12 GEMIN6 PDGFD MISP DDX18 PANK3 IGFBP6 BLM DCN ZMIZ1 REEP1 IFI44L FGFR2 PKIG TST RPS4Y1 FAM117A NDRG2 SLC52A2 GPD1L GADD45GIP1 HADHB FARSA SYNM AMPD2 PPIH TENT5A SAP30 SDAD1 BLNK CAT EGLN3 PLCL2 ATAD2 YPEL5 LYPLA1 IMPDH2 DKC1 PPARG PRKCD UBFD1 EXPH5 OSBPL1A CNNM4 IARS1 RHOF ADNP UCHL3 ECH1 BSG NHP2 CCL20 IL10RA CLIC5 ACLY CRYL1 SLC66A2 CASK DDX56 H2AZ1 SERPINE1 ACTA2 ASB8 TMEM50A KCNJ2 SLC46A3 SLCO2A1 STON1 PRDX6 RUVBL1 ACOT9 SLC67A1 INTS13 ERBIN PPP2R3A PF4 LGR4 CCL13 WDR7 BMP4 ATAD3A LY86 PES1 SMYD2 SYNC ACOT11 WDR37 C1orf21 ACADVL PRDX4 PSMA7 CD27 DTX4 MIPEP PLOD2 PDIA4 TRIM24 COL3A1 HPGDS BEST2 SND1 SMAD7 GZMB PEX11A PTK6 ABCC1 PRPS2 PAICS POLR3K RBKS OTUB2 SSBP2 EPB41L2 FN1 ATIC GLA CEBPB ID3 CKAP2 KIF15 C1QBP BHLHE40 SCGN UGDH ECHDC2 TMEM97 CXCL14 ADGRA3 COL4A1 KIT TRAPPC8 RPA3 PBLD SRPX NSUN5 BID R3HDM1 TRMT1 UBE2C CMAS VARS1 NT5DC2 PFDN2 IL1RN GRB10 SLC17A5 POT1 ETS2 GCNT3 STIL DUSP14 ENOPH1 NEMP1 SCD CD48 PPP1R12B PER3 XPOT SRM CA1 FTH1 PLAAT2 PGPEP1 GID8 KRT20 KLK8 CANX IER3 COL17A1 RAPGEFL1 GINS1 PLAAT3 CDH11 RAP1A CLEC10A KLK7 CAMK2N1 SULT1B1 BAMBI ADCY6 YARS1 COL1A1 FADS1 BUD23 TYMP CA4 HAND1 SLC9A1 CNNM2 TASOR2 PLA2G10 SACK1E IMPA1 FCGRT F12 CIT MRC1 IPO7 SFXN3 CNN1 CHN1 TCF21 FOXO1 C7 TK1 NUPR1 DUOX2 TGFB1I1 CBX7 SLC26A2 RFC3 C2 PNP SCUBE2 HSD17B2 MEF2C GRPEL1 MKI67 TDP2 IL1B OAS3 OAS2 RRP12 CRYAB NEBL SRI LEFTY1 CCNO TRMT11 P2RY2 GAL MRPS17 MFAP5 LSM8 MACIR SLC25A20 CEBPZ LONP1 EVI2A DARS1 SMAP1 HBB SPECC1L EVI2B NCAPH AKAP9 CAV1 IQGAP2 CDHR1 MMUT GALNT12 WLS MICB MELK AMT VPS37B PROSER1 SLIT2 GPSM2 CSTF3 LY6E SLC25A32 DRAM1 BMS1 C1QA PAFAH1B3 HJURP ABHD6 SECTM1 PLEK2 WDR12 DSC2 CHD9 IFI44 NCAPG2 CASQ2 PALB2 TCFL5 ENPP2 MYL9 SPP1 KBTBD11 BGN TTC27 MRGBP MB CPNE1 ATP6V1D NOL8 POLE3 HSPH1 CKS2 CCNE1 SPHK1 CLCA4 TMEM123 NCAPD2 LSM7 POLA1 KNTC1 LAS1L ALG8 A1CF BDH1 OSBPL10 PWP1 MTHFD1 CARS2 COX7A1 EMC8 TUBA4A MOGAT2 PELI2 AMOTL2 CUL1 SLC17A4 ABCA1 SRPRB CHAF1B SASH3 CPT2 MMP12 THEM6 HLA-DPB1 ENDOD1 ETHE1 SOX4 FOXF2 AGT URB2 TFDP1 CCT7 MRPL17 CBX3 BHLHE41 EXO1 IDO1 RAB27A BMP7 WDR46 ARMCX3 PMAIP1 WARS1 KIF11 BTNL3 PRPF4 SLC36A1 DNASE1L3 IFITM2 CENPF ETFDH REG1A TGIF1 MRPL3 GLO1 PVRIG NUP155 SIGMAR1 STAB1 VSIG4 SATB2 KDELR3 APOBR ADH1C CD46 TRIM28 PPID CHST5 MAL TRAP1 ME1 SPINT1 IFI6 DNAAF5 KIF20A LCN2 CTSA TSPYL5 TUBAL3 NKRF SULF1 GSTP1 STYK1 CNPY2 WDR77 TKT NIT1 ATP2A3 ZYX PREB HYOU1 DBF4 IPO4 CILP ITM2C MMP11 ROGDI FOXA1 ALG5 EXOSC5 GNPDA1 TTK ASPM UPP1 GINS2 FBL TAGLN PHGDH AREG KPNA2 ADORA3 CASP5 PCK1 SLC35A1 MGP FOXM1 G0S2 RNASE6 PJA1 POP1 WFS1 PODXL SLC22A4 S100A11 MORC2 ITGA6 AURKA DNAJC10 SRSF5 HIGD1A COL5A2 CDC123

Column: mmc4.xlsx-S3_NonMeta_Comparison_DE-SYMBOL
Caption: Supplementary material 4
Genes (1832): EDNRB NMB SCGN SORBS2 PFKFB3 TGS1 CDA MYO15B IPO5 PTGER2 PLAAT3 PDCD11 TGM2 SLC5A6 SYNPO DNAJC2 IL11RA SACK1E PCSK1 RCAN2 PPARG PPARGC1A ATIC ACLY THBS2 PGAP4 SLC29A2 NOC3L LY6E CCNO MARCHF3 CD46 PLN EZH2 MAP2K6 ADA2 ADTRP NUCLEOLIN ZMIZ1 STT3A NDN OAS3 CCT7 PDLIM2 F12 YARS1 GPX3 IL6R DPM1 EXOSC9 LY86 MCM7 WBP1L H2BC5 CNN2 IFITM2 SLC44A4 PPIB SUSD6 GRB7 ACSF2 IL10RB MMUT PALB2 TMEM97 PTGS1 SLC25A24 FCMR LPP DUSP10 CENPE TRAPPC8 NMRK1 LYSET SSB ACAA1 MCM6 RFC5 RGL1 OASL BLOC1S1 HOMER1 NAALADL1 PAQR4 GEMIN6 TGFB1I1 TIPIN MCTS1 RAB9A ADORA3 LPCAT3 DHRS1 HSPA1A WDR74 KLK7 LMNB1 FBXO41 GAL CA12 STAB1 EXOSC5 UTP25 EFNA4 C4BPB MGST3 ATP6V0D1 TRAK2 RPS6KA5 TAGLN CEBPB THOC6 CENPF ITM2A MIPEP NCAPH NCAPD3 PRKCB GABRE NAT10 FCGR3B NAA15 SPARC KCTD12 SPHK1 TMCO1 CRYZL1 DPY19L1 MT1X SLC17A5 KBTBD11 C1orf21 NUP85 RNASE6 MSH6 PLCE1 CELSR3 NEDD4L C2 SERPINB5 AQP8 RNF186 SMCHD1 DBF4 ABCC1 NFE2L3 PCLAF PLOD1 TUBA4A THY1 MATN2 DNA2 ACTN1 DDX11 IARS1 MRE11 CYP3A5 MRPS17 MARCKSL1 NBPF1 IFI6 PEX26 CRYAB BYSL SGK1 NUDT1 ALG8 TTPAL PUM3 NME1 CENPM GOLM1 CCNB2 TSC22D3 CTSH IQGAP2 SYNE3 PKM RBBP7 SVIL NHP2 BSG GNG12 CFAP298 GBP1 ANP32E RNF138 ACACB KLK6 CD3D P2RY13 PSPC1 HDAC9 HADH SNX10 NUP43 TTC17 PGM1 GPA33 HK2 CDC45 BEST2 SPAG5 VPS4B LDHB STXBP6 NUP93 NR3C2 HLA-DPA1 BTG1 CPTP NACC2 ITGA6 PIGR WFS1 PTK7 AASDHPPT GFOD1 SASH3 TRIP6 UBL3 KDELR3 SSBP2 JADE3 EPAS1 PTPRCAP TGFBR3 GSTO1 PRPF19 IL1B MANF PDIA6 FUS MEF2C LGALS2 CHRDL1 MMP11 SNRPB RETSAT H1-2 GSTM5 ANPEP EIF6 BTNL3 PYROXD1 CORO1C BTK TNFRSF10B SPINT1 TMEM165 COL5A1 OBI1 SLC26A2 CASK CDC50B JAG2 SF3B3 SUGCT MT4 SLC3A1 WIPF2 C1QBP LSM2 BDH2 CPA3 ZWINT RIOK3 TPX2 SLAMF7 SSX2IP NEBL PPP2R3A CDKN1A KLF9 CD47 PMM1 DNAJC15 ACACA MYLK DNMT1 AMT S100A9 LRRC31 RAD54L PFAS ID3 PTP4A3 BDKRB1 TMEM47 PRIM1 MKI67 LRRC15 POLQ EPHX2 BLM ACTA2 PAPSS1 RANGAP1 MRPS2 PLA2G10 EPHB2 SYNC NQO2 TSPAN1 CLDN7 TGIF2 COL1A2 BHLHE40 PLCL2 PEX11A GNPTAB ATP6V1D SMYD3 SMYD2 BIRC5 NAT2 SMPD3 FABP1 ADGRA3 UTP18 EIF5B DTYMK OLA1 SI AATF TESC TMEM50A SFXN3 POLE2 PSD3 DDX39A CCL21 PLPP1 MCM2 TEX30 ATAD2 TSTD2 MEST LSM8 SOBP TTK POP1 DMXL1 FOXF2 ICAM3 ETV4 QDPR EPRS1 IP6K2 FDPS KCNK10 SCGB2A1 NCAPG2 SMAP1 FARSA SPINK5 SCD COL3A1 AHCY CSTF3 DSCC1 LGALS4 UCKL1 KCNN4 CNGA1 KRT20 NNMT PRDX6 CCL24 GZMA NPM1 SLC26A3 ROGDI SECTM1 GFUS TRPM4 PAPSS2 PCID2 GUCA2B TENT5C WSCD1 LYN LMO3 CD55 SLC5A1 PAFAH2 IMP4 AKR1C2 KIF18B MFAP4 RUBCNL FPGS PRDX4 DDX19A ALDH4A1 NTHL1 FEZ2 PYY BAMBI HMGCL SNRPD2 POLA1 STAT1 ERBIN TTC28 KIF20A PRPF4 FCGBP POLR2I CNNM4 NARS2 APOL1 MT1F RELN ZNF239 SLC22A5 CCNB1 FANCA RUVBL1 TSLIG3A MX1 GSPT1 RAB15 CDCA4 APPL2 ALDH1A1 KLK8 STXBP1 SLC12A2 SULT1A2 PIMREG CKS2 XYLT1 DNASE1L3 TMEM131 GNAI1 SDF2L1 CAP2 DPEP1 COL6A3 MPPE1 PUS1 PDCD5 CFH CTSV PTPRH DOCK2 NECTIN3 PLPP2 PRPF6 TPM4 PSMA5 DHRS11 UBE2C MCM5 MINDY1 SRM CA1 XPO1 SH3BP4 BACE2 FRMD4B SPDL1 DLGAP5 CEACAM7 SATB2 ZNF44 TRANK1 VSNL1 SCAPER PTGDS GTF3A RGS16 SUCLG2 PBLD DENND1B OSBPL10 ABCE1 ATAD3A AMPD2 HAND1 ITGB7 NUP205 FBLN2 ATP1B3 CLCA1 RARRES2 VWA5A CHST15 PPL CENPA HIGD1A APOBR PHLDA2 KAT2A DDIT4 BAZ1B SLC35H1 PCDH17 CD48 KCNMA1 GCN1 RNASE1 CHAF1A EXO1 IMPDH2 FTSJ1 CEACAM1 ACADS BRIX1 VPREB3 CIDEC ADAMDEC1 PNP CAPN9 ITGA8 MCM3 CCT4 ELL3 RRM2 LXN AZIN1 SMPDL3A AREG ACTR5 TUBG1 CEP55 TRIP13 TMEM158 S100A8 SULT1A1 FERMT1 PLS1 LPAR1 S100A11 BEX1 ETS2 RPP40 PLAAT2 SDHD CLDN5 NAT1 CTPS1 TM4SF1 UBA6 LRFN4 ABHD6 MEX3D SLBP SLC36A1 SLC35D1 POLD4 HOXD1 ADAMTS1 INPP5A WDR12 CD2AP ZWILCH ADNP GNL3 SLC4A2 GPSM2 GMPR CA2 NUP62 SORL1 TBL2 TUBAL3 FMO5 ACO2 IGSF3 TMEM63A PGPEP1 NTAN1 FN1 GUCA2A DPAGT1 FXYD3 NXT1 PODXL SOCS2 PHKA1 NIT2 SLC16A1 OSBPL3 TMEM185B SAC3D1 VCAN GREM1 CCDC86 RHOF CA9 ARFGEF2 YARS2 FGF13 CCL4 PRPH JOSD1 CHP2 HSD11B1 CCL19 TDRD7 GPI FUT8 NOP2 GLA KDM1A SSBP1 TCFL5 VIPR1 TCL1A ZNF423 GAREM1 DERA SLC20A2 TNFSF10 PSMB8 DGKA DHRS9 DIMT1 GUCY2C NCAPG TCF3 MX2 NTAQ1 AP5M1 MAVS NEMP1 ANOS1 FEN1 ENOPH1 LRRC1 HSD17B10 DEF8 ACSM3 HILPDA HMGCS1 GTF2IRD1 YPEL5 EVL RNF11 RFC3 IL1R2 GYPC PIGZ ZG16 HMGCS2 PRDX1 CHCHD2 SLC66A2 BBLN MID1IP1 LPGAT1 HSPB8 SERPINE2 CHFR DONSON OLFML3 PSMD12 CNPY2 IDO1 LPCAT4 SCML1 COL4A2 TRAP1 FXYD5 UBE2L6 LIG1 CCL20 EMP1 WDR43 ASB8 CPNE1 EFHD1 PNMA1 GALNT12 GGCT DOK4 WDR7 AKAP12 PLOD2 MAGOHB SERPINE1 RACGAP1 ZYX CASQ2 ABCB1 LAPTM4B IGF1 BMP6 TEX11 PPIH CHN1 CLMN PSMA3 TPM2 MTHFD1 CCT8 STX12 DGKZ MZB1 GCNT3 TPD52L1 C1QB CDK1 MRPL58 KCNMB1 ARHGEF18 RRP1 FHL1 EDN3 LYRM4 GNA15 CKAP2 GDF15 ASNS CES2 MRPL17 ARL14 MXRA5 FGFR2 MFAP2 TFDP1 DARS1 SNRPA PES1 BUB3 AURKB ABCC3 LRRC19 MGLL DUSP4 CBX7 TPD52L2 DKC1 PCNA CIRBP NAMPT SNX24 G3BP1 GDPD5 ACADM RPA3 NHERF4 HSPA2 ATP5PF VRK2 AHCYL2 SNRPD1 ANXA5 SOX9 SELENBP1 SLC7A6 NOP56 EDAR RFK TM4SF4 ZEB2 HMMR CHAF1B GALNT6 P3H2 LSM7 VRK1 MISP BGN KIAA0513 CLIC5 SPOCK1 PARP1 CBFB PC LRRFIP2 CHGA AMMECR1 RHOC PTPRF FKBP4 ARHGEF10 RRM1 SST PTPRR FOXF1 IDH2 CD27 TSPAN5 CCNA2 DNM2 FGL2 TGIF1 JAM2 UBD SLC25A20 SLC22A4 ACSL1 ALCAM C1orf115 GTPBP3 CD19 CALU PTN TST ACKR1 TK1 RCC1 MT1M BCL2A1 HJURP SYNJ2BP POLB JCHAIN GPX2 RCN2 EVI2A C19orf53 MRPL3 HADHA TIMP1 PROSER1 PITPNB NPM3 SEZ6L2 CCL18 EPHA2 PLCD1 OCEL1 HOXB6 CLCN2 EPB41L4B SLC9A2 GINS2 KLF4 GIPC2 ABCG2 NELFCD WDR37 G0S2 GYG2 DPYD CLTB TEAD4 IFIT3 COX7A1 QPCT SLC39A6 BDH1 RFWD3 ATP8A1 CTPS2 FTH1 LPCAT1 NR1I2 BOP1 CCT6A URB2 ABHD5 LIPG F2R HNRNPD FAM216A H2AZ1 BMP4 GGH AHNAK PPIF CCN5 TSPAN3 NPTX1 YAP1 CDC20 ZNF91 PREB TTC38 ASPM OIP5 PTDSS1 NBEAL2 CLEC10A GNPDA1 CKB TMED3 FANCI CHST5 TMEM132A ZNF593 BEX4 C14orf132 PTRH2 PSMG1 NDRG1 CYBRD1 UGGT1 PACSIN2 NMT2 ACAT1 AKAP9 PPA1 CD44 LEFTY1 SYNE1 RASSF2 STIL ABHD3 TJP3 MAGOH UTP20 HNRNPL GABPB1 CBR3 CSE1L FLNB CXCL12 LOXL1 SMARCA4 MRC1 POLE3 GRB10 FGF7 PKP4 GRAMD2B ANKRD40CL PGCKA1 EIF2S2 KTN1 PBK CALCOCO2 MUC2 METTL1 KAT2B CPM IGFBP6 GSTP1 CTSA MAST2 NOLC1 EXOSC4 UTP6 ATP6V1F LMO2 FANCG ASPSCR1 POLR1D GRPEL1 GTF2E2 NMU ACADVL MELK ECI2 IRAG2 ASCC3 ARHGAP15 MARCKS GLO1 C8orf33 PDE8A PID1 SNRK CHORDC1 PDCD4 PHYH EIF3I BMP5 C11orf71 FBLN1 BUD31 STYK1 CD52 CAD EPB41L3 FRYL NUPR1 SECISBP2L ENDOD1 PTK6 TUBB COBL TESK2 CERK LAMP3 PHGDH SLC11A2 SNRPF BCAR3 CSGALNACT1 S100P CD36 BORA IRS1 CAV1 MEP1A AURKA UNG KNTC1 DGLUCY CBX3 ITPKA ACTG2 MYOC FUCA1 CCNB1IP1 MPC1 GOLPH3L CXCL9 HSD17B11 SCNN1B DDX27 ASAP3 SPON1 VDR STAP2 TMPRSS2 UGT2B17 NQO1 TRRAP POU2AF1 AKR1C3 EPHA1 DAP3 SPECC1L NKRF CHD7 POLD2 ODC1 MET ABCD3 PROCR UCHL3 FAM8A1 HEPH ENC1 HMOX1 GADD45GIP1 FADS1 CD177 NDC80 GLRX3 DTL MS4A12 FXYD6 PDGFD NUP107 C7 CDH17 CKLF MCUB COL4A1 CSRP1 BUB1B TRIM28 SEMA5A PRKCD TKT DTX4 DSC2 CYP51A1 PPP1R12B EEF1E1 FSCN1 ARHGAP44 TTF2 KLK1 TYMS USP1 HMGB2 PPM1G SULF1 TXNIP SQLE TMEM147 RAD51AP1 SELENOP NR3C1 UGT2A3 CD14 IRAK1 RFC4 GRINA SEPHS2 SRP72 CRYL1 SLC28A3 CDHR5 OAS2 HOXA5 TARBP1 BCAS1 CEP83 MXI1 R3HDM1 FCGR2B DHDDS MSMO1 SEMA3G FABP4 GSN NAA10 CENPU E2F8 TRAF5 PCK1 XK RETREG1 TCOF1 UAP1 MS4A4A PSRC1 SOD2 PSAT1 ENTPD5 EAPP ORC6 CCL13 HSP90B1 DDX18 SYNM STIP1 HSPH1 PAICS PTTG1 IL1RN PF4 BMS1 CDK5 HSD11B2 FRZB CLEC3B ANXA3 PPAT CDC25B HAUS7 CXCL2 BDKRB2 SLC35D2 CASD1 MARCHF8 HAT1 RDH11 GOLT1B RBKS CCL8 MTCL1 CHMP1B WDR3 SMAD7 DOCK10 ACP1 SLC12A8 TREM1 MYL9 POLR2E COL9A3 FOXM1 MOGAT2 ETNK1 CUL1 SLC20A1 HIBCH IMPDH1 KCNK5 OPN3 PIEZO1 PRKDC COL1A1 RRS1 DEFB1 UPF3B SLC25A15 CSF1R GINS1 PLCG2 TSPAN7 MAGED2 KIF11 TRIB3 MRTO4 ITM2C KIT CEP70 MEIS1 CTSG XAF1 ADRA2A NUP155 SCIN PLAC8 MGAT4A TMEM140 CYP27A1 FGGY CDHR2 WDR77 TACR2 EIF4EBP1 HPRT1 XPOT EXOSC8 SRSF5 GDPD3 MYC FASTKD4 VILL SIGMAR1 NHERF1 CCND1 TEX10 ALDH6A1 ILF3 ABCG1 CD79A PLAT NOC2L CXCL14 RNF43 ENPP2 TACC3 GID8 ASF1B PRKACB BTG3 PSME3 AKR1B10 KLF6 CA4 HPGDS AUNIP MICB LIMA1 TFCP2L1 ADH1B SLC67A1 JAM3 KLK11 EIF3B CCT2 UBE2H GTPBP4 CAT GNA11 VPS37B TNFAIP6 ATP2A3 KIF15 PRMT3 HPGD AGT OLFM1 NUP210 CCL5 NOP16 IER3 MIS18A NCF4 PLPP3 GNG7 PAFAH1B3 PXMP2 PUS7 FAM13B IFI44L SLIT2 ZSCAN18 DEK MSH2 HSP90AB1 OLFML2B SULT1B1 TASOR2 UBFD1 MUC4 INTS13 NXPE4 CHP1 ANO10 TDO2 SSPN HADHB FOXA1 PRMT5 PDGFRA REG1A TSR1 PSMA7 A2M NUSAP1 CXCL8 ANK3 BHLHE41 TAGLN2 ACD LAS1L OLFM4 BTNL8 MAGEH1 MOCOS RPAP3 TNFRSF12A GJB3 MB TNFRSF13B GLTP NOP14 TRIM29 NSUN5 SLC27A5 PLEKHG6 AKR1C1 PI3 DNAAF5 CAPRIN1 RNASEH2A DENND2A FAM171A1 RBM28 YEATS2 HECTD3 TYMP PITPNC1 ABAT WNT5B ATR PTBP1 MAOA HSPA1B RNF103 MACIR SPON2 RALGAPA1 CDC7 TACSTD2 VAMP8 SLC17A4 HIRA CFB CXCL1 PDZK1IP1 TRPM2 PTGS2 BMP2 RUVBL2 OSBPL1A DDX10 MTERF3 MVP WNT5A SGK2 CDH11 SLC7A5 FAS GATM LMBRD1 GNE LMNB2 PLEK2 LCN2 CRBN CETN2 DDX56 PFDN2 DUOX2 SMC4 UGDH SLC52A2 GZMB RARS1 SMARCC1 TBC1D9 CRYZ TCIM CAB39 GMDS TM9SF4 DRAM1 NIBAN1 PDP1 MME MYBL2 IFITM1 RAP1A MYL6B KARS1 DYRK2 SSRP1 SYNCRIP PSMA1 EPB41L2 POLR2D PTPN12 PAK1IP1 DCN NDRG2 PJA2 PPRC1 SRPX CCT3 RRP12 IL10RA CDC123 PPP1R14D TRMT11 BIK GIMAP6 HDAC2 IMPA1 COL18A1 ECH1 RAPGEFL1 CHD9 TFF2 SGCE RAB27A MGP TNFRSF17 F2RL1 MORC4 MYOM1 DAAM2 TBC1D31 STC2 DNAJA1 PLSCR4 WNT2 ENO1 LGR4 COL15A1 DCLRE1A TLCD3A YTHDF1 CUL4A POLR3K PDIA3 LMOD1 ZDHHC7 SQOR SET MAOB P2RY14 SOWAHC PRSS3 ADCY6 CTSS POLR1C SPP1 MAD2L1 DUSP14 MYH11 ELAVL1 ACVRL1 FCGRT ANKRD12 MCM4 REXO2 APOBEC3B KIF4A MMP9 AMOTL2 MOB3B TRMT1 IPO4 EIF5A EAF2 PHLDA1 PIP5K1B EGLN3 CCNJL EPHB3 PMAIP1 TFF1 E2F5 POT1 RIF1 UCHL1 ADH1C PLS3 PRC1 RBP4 EMG1 NMD3 PYCR1 PCK2 ASXL1 PTP4A1 CARS2 ACOT9 PJA1 TRIM36 CAMK2N1 FOLR2 CDCA3 EXOSC2 TXNRD3 SOSTDC1 AOC3 KIFC1 TMEM9B DENR SCUBE2 HLA-DPB1 BZW2 MED17 NLE1 CILP SND1 TLR2 OPTN ARFGAP1 CLU AP3M2 FZD6 PNO1 TOP2A NONO FASTKD1 PKIG CYB5R2 TDP2 LIMS2 BANF1 ZPR1 KIF13B SLCO2A1 KRCC1 PAXIP1 CDKN3 ABCA5 TRPM6 HCLS1 SMG9 CFI CITED2 NDNF ITGA2 IL16 IFI44 CNNM2 TRIM24 PERP P4HA1 SPINK2 PLAGL2 DCTD CALML4 DUSP2 LRRC59 PSMD14 PMEPA1 FMO4 NID2 PARP8 ETFDH DNAJC10 PRKAR2B GCG CNN1 PLK2 ACOX1 FBL BRCA1 HNRNPA2B1 XDH WARS1 ECHDC2 SERPINA1 EBNA1BP2 CIDEB DHCR7 ARID3A POP7 TRIM27 AQP9 PSMB3 APRT PHLPP2 PDLIM3 RGS10 CEP72 KIAA0232 GRAMD4 AOC1 EXPH5 HSPA5 TAP1 NSDHL RPN2 MTHFD2 ELAPOR1 FNBP1 TBC1D16 HNRNPM CXCR2 NCOA4 DDAH2 B3GALT4 TP53I3 PAMR1 EMC8 ZNF274 DES HYOU1 ACOT11 GRAMD1C CDK4 PPP1CB MAK16 SUPT16H STMN1 ADAM9 OLFML2A AARS1 CCNE1 DDX60 EHHADH NUP37 RECK TLR3 NABP2 HSD17B2 PRSS8 POLR3E PPP1R3C ILF2 ADRB2 HSPA6 MIF MKNK2 SHMT2 BST2 PPID AKAP7 CFD PTPRG COL7A1 VSIG4 ARMCX1 NAP1L1 PBX1 TMEM123 SERPINH1 COL17A1 SLC17A9 SMPD1 SLC25A32 ITIH5 CANX SDAD1 INSIG1 SRI FAM107A RBM47 SMC2 DMXL2 ADRM1 FZD5 PCBD1 FAM162A NUFIP1 FPR1 BIN2 CA7 NOL6 COLEC12 OGFOD1 CGRRF1 CAPN2 CDHR1 FAM114A1 P2RX4 CKAP5 WFDC1 IFRD2 TGFBI CPT2 ME1 SLC6A8 SIDT2 ISG15 MT1G DDX21 RAB11FIP1 SAP30 SETBP1 IMPA2 MORC2 SLIT3 AKIP1 SRPRB MRM2 GIMAP4 MFAP5 NDC1 PRPS1 FUT1 MT2A BLNK MRGBP BID DACH1 ESPL1 PANK3 DFFB SLC9A1 VEGFA OTUB2 PGD A1CF HEATR1 OSBPL11 TSPYL5 DEFA6 LIF HACD3 EVI2B STON1 FANCL ARHGEF6 FAT1 PLP2 TMT1A ETHE1 TFCP2 PRPS2 PPP3CB KANK2 COL5A2 AUH SYBU MAL PARM1 PDIA4 ABCA1 VARS1 C1QA ADIRF PSMB9 SOX4 TRMT112 TOMM34 PDE2A ELOVL5 MMP12 TMEM127 CASP7 PTGER4 ASAP1 ECT2 RCBTB1 NCAPD2 RFC2 MRPL42 GPD1L PDZRN3 CCT5 SRPK1 HBB ATP2B1 CLCA4 CDCA8 MCFD2 CDH3 CYP4F12 GDPD2 MYO1D UGP2 CHODL PDE9A ZNF264 CXCL3 CCDC68 P2RY2 CXCL10 POLA2 FOXK2 SH3BGRL TENT5A PRMT1 LONP1 TCF21 SLC46A3 SPARCL1 SLCO4A1 CCDC69 SYNGR2 IL6 DCPS BUD23 FBXO5 MAF IPO7 SLC2A3 TGDS NCOA1 MRPL57 LITAF ROBO1 TPM1 LRRN2 RPS20 PRR5L NHEJ1 KIF2C FLVCR2 PDIA5 PLOD3 PELI2 GAR1 PLEKHB1 PLAU PINK1 KPNA2 RHBDF2 EFEMP1 RAN GPR143 SLC9D1 MYO1A KLRB1 MS4A6A LAP3 PVRIG KMT5B PLPBP NT5DC2 GPNMB BTBD3 F13A1 NAAA PADI2 MAN1A1 KCNJ2 SPIB BMP7 CIT PER3 RAE1
